Paper: PMC6546125
Gene lists read by software from the paper's tables and supplementary files (Rummagene). Names were converted to human gene symbols, whatever the organism studied; row order is not kept.

Column: bty922_supplementary_tables.xls-S1_hs_10k_ann-P
Caption: **Supplementary data**  Click here for additional data file
Genes (469): TAGLN2 PTCH1 AGAP3 GPX4 MUC5B WDR1 JAG1 GSX1 ZMYM3 ADCY8 EGR3 HS1BP3 RFX4 TNNT3 MMP15 RALGDS RET PHF12 VAX2 HRH3 SALL1 SAMD4A U2AF2 MAFB DUSP6 ALX4 ADGRA1 LDHD CASTOR1 FAM78A SEPTIN9 ZIC3 CXCL12 SDC1 BRD2 CCDC154 IGFALS ZNF598 GAD1 SMTN DMRT3 TFAP2C NPAS4 ARID5B ADRA2B TBR1 TRABD KCNK9 ADCY1 INPP5E TBX20 KCNS2 CNOT12 CXCR5 LMX1A UBTF GSE1 TAL1 FEZF2 RASSF5 DMRTA2 CTBP2 FBRSL1 GRM4 NEUROD1 SKOR2 ZBTB7B SIX2 CLK3 CNR1 SLC6A5 ZNF423 SPON2 CNOT3 ALX3 HIC1 CHST2 ELAVL2 SMAD6 TRIM71 NR3C2 CILP2 BCL11A SORCS3 AJAP1 TBX3 SLIT2 IFFO2 SLCO4A1 CDK5R2 NR4A2 TSPYL2 RPS21 BARHL2 GAD2 HEY2 CELF2 IL18BP LHX3 KCNH2 SUV39H1 CDK5R1 KLF15 SFMBT2 FAM222A ADRA2C TTYH3 MACROH2A1 OLIG3 SOX1 FAM53B CSMD3 IPO4 NRN1 PAX2 CRMP1 TENT4A MROH6 HTR2C HTRA3 ADGRB1 SFXN5 SIM2 KLF6 IRF2BP2 CCND1 FOXB2 CBX8 ZHX2 TUB DRGX NPPC TWIST2 GRIK3 PAX5 MSX2 EMX1 SALL3 OSBPL5 NTF3 PDE10A MSX1 RUNX1 ZFP36L1 RXRA DEF6 FLNA MYOD1 FAM20C LHX4 TLE4 BARHL1 MEX3B LAMA5 NR2E1 STEAP3 KCNQ2 INHBB MAMLD1 IRS2 NRP2 SHH NFATC1 LMX1B FOXB1 HES1 CBX6 PPP1R9B HELZ2 WNT5A POU4F1 CDH4 HMX1 SMIM1 EFNA2 PRDM12 ATP2B3 GFI1 LMO4 LINGO1 TSSC4 TPSG1 FGF9 BDNF CORO6 TPPP3 ROBO3 TWIST1 RNF220 NSG1 GBX2 TMEM200C NXPH1 OLIG2 FBRS LOC728743 MN1 PHOX2B UNC5A POU4F3 SLC27A3 ESRRG LHX9 PLXNA3 ZBTB7A NR5A1 KLF16 ST8SIA2 FAT4 COL2A1 NXPH4 ZFPM1 TAFA5 PTF1A GLIS1 ASPNAT BCOR EN2 TMEM204 ZFTA SLC12A7 IGSF21 DSC3 FGFRL1 ZBTB9 TLE3 LRATD1 HHEX FGFR3 CXCR4 ALKAL2 ZBTB39 LRFN4 CBX4 LYPD1 RIPK4 AGAP2 NRP1 PCDH8 GRK2 CFB WNT2B DLK1 THBS1 AMPD2 DUSP9 CLCF1 PLXNA1 SFRP2 GRIK2 CIC LTBP4 GDF7 SDK2 MCF2L HELT HES3 PLXNB1 KCNA2 CACFD1 EFNB1 HTR1B HAND1 EBF3 SNED1 GRB10 EBF2 IRX1 EFNB2 SLC38A1 PLCL2 SLC32A1 EFNA3 ARHGAP36 PWWP2B DUSP10 TBXT CYP27B1 PAX7 MECOM RND3 CACNA2D3 NKD2 PTCHD1 LRRC38 KLF13 DLX4 KIF26A NRARP KLHL35 DUSP5 ZBTB14 FOXP2 INSM1 WNT7B CHST15 CDK16 HR CTIF CDX2 ARX KIF26B RBP3 BACH2 VSX1 USP3 RNPEPL1 NEUROD2 MTSS2 TSHZ3 SLC4A3 DUSP7 MAP3K6 ADAMTS2 WNT1 OXTR FICD MUC6 IGSF9B SLC45A4 SPAG6 GALNT9 ONECUT2 RUNX3 TRIM8 CDKN2C RBFOX3 ABTB1 FES XIRP1 VGF CACNA1H LHX6 UNCX TMEM86A MLLT1 NSMF GPC1 KCTD12 NRN1L GRM8 RTL5 ONECUT3 PLXNC1 PEX10 NTNG2 PCDH1 ADCY5 DBX1 NALF2 WDR6 TP73 MED26 TBX1 NTN1 STK32C PRDM8 SCN4B VGLL2 FIBCD1 GDF6 DNASE1L2 LRRC4 DLX6 BAHD1 PCDH17 CDC25B FGFR2 CBLN1 POU4F2 CNTFR NHS GRID1 STC2 LEMD2 PLXNA2 PXDC1 ACTR1B FGF6 NR5A2 ADCYAP1 PAX8 OTP ADRA1D EFNA5 SIX6 SOBP KCTD15 IGFBP3 PTHLH APEH ADAM8 ATF3 PAX9 GZF1 ADRM1 MSANTD1 ARHGEF16 ZIC4 RAX SYT6 SMIM5 GJB2 PCDH19 LRRC14B VEGFA NEUROG3 TOR4A PCDH7 L3MBTL3 EN1 GSX2 DLL4 ZNF703 NPTX1 CYP1B1 TLX3 HS6ST2 DUSP4 ASCL2 KMT2D METRNL CSMD1 BCL6 ZNF469 PDGFB GFRA2 FLRT2 INF2 GADD45G DMPK TBX4 CELSR2 PRDM13 SIM1 ISL2 DPYSL4 ZNF496 KCTD1 CABLES2 RASSF10 PDGFRA EGR2 MAFA IRX3 WNT11 CYP26B1 FAM163B MNT ONECUT1 TRIB2 FLT1 ADRA2A KCNQ1 CARD9 DLX3 GPR153 ADAMTS1 LY6H COL12A1 LHX8 THBD IKZF1 SOX3 CITED1 SFRP1 TRIB1 EOMES NR3C1
